Paper: PMC4289115 (part 1 of 16)
Source: Rummagene, which extracts columns of genes from supplementary tables. Genes are given as human symbols even where the study used another organism, and not in the table's order.

Column: NIHMS636733-supplement-2.pdf-0-Starve
Caption: Gα signaling19,20, did not inhibit growth or ERK phosphorylation in cells harboring GNB1 mutations (**Supplementary Fig. 1**)
Genes (12): ADCY6 CALM3 GNAI1 ITPR2 PDE1A PDE1B PLCB1 PLCB2 PLCB4 PRKACB PRKAR2B PRKCA

Column: NIHMS636733-supplement-2.pdf-0-Starve_1
Caption: Gα signaling19,20, did not inhibit growth or ERK phosphorylation in cells harboring GNB1 mutations (**Supplementary Fig. 1**)
Genes (13): CRYAB GABRA1 GABRR2 GPM6A GPR19 NUDT11 PLP1 PLSCR4 RAPGEF4 SCG5 SFRP1 TRIB2 TRIM2

Column: NIHMS636733-supplement-2.pdf-0-Unnamed_1
Caption: Gα signaling19,20, did not inhibit growth or ERK phosphorylation in cells harboring GNB1 mutations (**Supplementary Fig. 1**)
Genes (13): ACSL4 BLNK DHTKD1 HACD1 L1CAM MAP3K5 MSX2 NMT2 OPTN PHYH PPARG S100A8 UGT8

Column: NIHMS636733-supplement-1.xlsx-Supplementary_Table_3-Supplementary_Table_3_List_of_proteins_from_TAP_MS_analysis
Caption: We searched publically available databases, published reports, and our unpublished sequencing data (**Supplementary Table 1**)
Genes (105): ACTA1 ANXA2 ATP2A2 ATP5F1A ATP5F1B AZGP1 BAG6 BLMH BZW2 CASP14 CCT2 CCT3 CCT4 CCT5 CCT6A CCT7 CCT8 CDKL5 COXFA4 CPT1A CSE1L CSTA DCD DDX55 DNAJA1 DNAJA2 DOLPP1 ECPAS EEF1A1 EIF3K FABP5 FKBP8 FLG2 GAPDH GCN1 GEMIN4 GNA11 GNA13 GNA15 GNAI1 GNAI2 GNAI3 GNAQ GNAS GNB1 GNB2 GNG10 GNG12 GNG2 GNG5 GNG7 GRK2 GRN H4C1 HNRNPH1 HSPA1B HSPA1L HSPA5 HSPA8 HSPD1 KCTD12 KCTD2 KCTD5 KIF14 LCE1A LGSN NUMBL PDCD5 PDCL PFDN1 PFDN2 PFDN4 PFDN5 PFDN6 PPM1B PRKDC RAB32 RAC2 RPL11 RPL23 RPL38 RPS27L RPS3 S100A7 S100A8 S100A9 SAR1A SLC25A3 SLC25A5 SLC25A6 SPRR1A SPRR2E STK38 STOM TCP1 TGM1 TP53I11 TUBA1B TUBA1C TUBA8 TUBB TUBB4B VBP1 VDAC2 VDAC3

Column: NIHMS636733-supplement-1.xlsx-Supplementary_Table_4-Unnamed_3
Caption: We searched publically available databases, published reports, and our unpublished sequencing data (**Supplementary Table 1**)
Genes (252): ACSL3 ACTB ADSS2 AIFM1 ANKHD1 ANKRD17 ANXA2 AP5S1 ARHGAP31 ARHGAP33 ARHGEF7 ARID3B ARPC4-TTLL3 ARPP19 ATG101 BACC1 BAG6 BCL2L2 BCLAF1 BLOC1S5 BMP2K BOP1 BRD2 BTRC C11orf58 CAMK2B CBARP CBFA2T2 CCNY CCZ1 CDK11A CDK16 CDK2 CEP170 CFAP43 CGAS CLIP2 CLK4 CNKSR3 COPG1 CTAGE1 CTNNA1 CYTH2 DCAF8 DDIAS DDX11 DDX19A DDX39A DDX5 DDX50 DIP2B DNMT3A DNPH1 DOCK10 DSN1 DYRK1B EBAG9 ECPAS EEF1A1 EIF3C EIF3CL EIF3H EMSY ENTREP3 EP400 EPB41L2 ERC2 ERCC6 EXOC1 FAAP100 FAAP20 FAM193A FAM219A FAM50B FNIP1 FUCA2 GCFC2 GCOM1 GFI1B GGT1 GGT7 GON4L GPS2 GRK3 GRK5 GSK3B GTF2IRD2 GYPA H1-3 H2AZ1 HAUS6 HERC2 HGH1 HLA-DQA2 HMGB1 HMGN5 HNRNPA1L2 HNRNPCL1 HNRNPDL HNRNPF HNRNPH2 HPCA HSP90AB1 ILF3 ISL2 ITPR2 KANSL1 KAT6A KDM2B KDM5C KDM6A KIAA0930 KIF1B KIF4A KIF4B KMT2B KSR2 LCP1 LMNB1 LRRC1 LRRC37A2 MAGOH MAP2K1 MAP2K6 MAPK8 MCRS1 MINK1 MOB1A MORC2 MPIG6B MTA2 MTFR1L MTOR MVB12A MYCN MYH9 MYL12A MYRF NAA15 NAP1L4 NCOA7 NEDD8 NME1-NME2 NOP56 PABPC3 PABPC4 PCYT1B PDE7B PDE8B PDHA1 PDHA2 PDPK1 PEDS1 PGAM1 PGBD3 PKM PLXNA2 PMS2 POLDIP3 POM121C PPAN-P2RY11 PPP1R14A PPP1R2B PPP2CA PRKAA1 PRKAA2 PRKACA PRKD1 PROSER1 PROSER2 PRRC2B PTTG1 R3HDM2 RAB11A RAB11FIP2 RAB1B RAB2B RAB8B RABGEF1 RABL6 RAF1 RALGAPA1 RALGAPB RAPGEF1 RASA4B RBBP7 RBM14 RBM14-RBM4 RBMS1 RBMXL1 RGPD2 RGPD4 RNASEL RPL10L RPL3L RPLP2 RPS17 RPS4Y1 RPS6 RPS6KA3 RPSA RRAD RRAGC RSPH10B SAFB2 SARNP SGMS1 SLC12A4 SNX1 SPRR2B SREBF1 SRGAP2C SRSF10 SRSF11 SRSF2 STAT5A STK24 STK4 STMN1 SUCO SUN1 SUN2 SUPT20H SYNCRIP TAF1 TAGLN2 TBCB TLN2 TMCC1 TMEM230 TMSB4X TNFSF12 TPD52 TRA2A TRERF1 TSPOAP1 TUBA1B U2AF1 UBQLN4 USP6 USP9Y VAMP2 WASHC2A WRAP73 YY1 ZBTB49 ZEB2 ZFP36L2 ZMYND8 ZNF106 ZNF585B ZSCAN5A

Column: NIHMS636733-supplement-1.xlsx-Supplementary_Table_7-Unnamed_2
Caption: We searched publically available databases, published reports, and our unpublished sequencing data (**Supplementary Table 1**)
Genes (124): A1BG A2M A4GALT AAAS AACS AADAC AAGAB AAK1 AAMP AARS1 AASDHPPT AASS AATF ABAT ABCA12 ABCA2 ABCA3 ABCA4 ABCA5 ABCA7 ABCB1 ABCB10 ABCB4 ABCB6 ABCB7 ABCC10 ABCC2 ABCC3 ABCC5 ABCC6 ABCD3 ABCF1 ABCG1 ABCG2 ABHD10 ABHD14A ABHD3 ABHD6 ABHD8 ABI1 ABI2 ABL1 ABL2 ABLIM1 ABR ACAA1 ACACA ACADM ACADVL ACAP2 ACAT1 ACHE ACLY ACO1 ACP1 ACP5 ACSL6 ACTL6A ACTR1A ACTR2 ACTR8 ACVR1 ACVR1B ACVRL1 ACYP1 ADA ADAM10 ADAM19 ADAM8 ADAMTS20 ADCY1 ADD1 ADD3 ADHFE1 ADIPOR1 ADM ADSL AFAP1 AFP AGA AGPAT2 AHR AK4 AKAP9 AKT1 ALAD ALDH3A1 ALDH5A1 ALDOA ALDOC ANGPT1 ANGPTL2 ANO1 ANXA3 ANXA7 APBB2 APC APOE ARAF AREG ARHGDIB ASCC1 ASNS ASPM ATP6V1B2 ATXN1 B2M BLMH BRAF BRWD1 CCNA2 CCND2 CDH1 CFLAR CPPED1 CRELD1 DDIT4 DUSP3 EGFR FGFR2 GGACT GNB1 LMTK1 MT-CO2

Column: NIHMS636733-supplement-1.xlsx-Supplementary_Table_7-Unnamed_3
Caption: We searched publically available databases, published reports, and our unpublished sequencing data (**Supplementary Table 1**)
Genes (149): A2M AAK1 AATF ABAT ABCA1 ABCA12 ABCA3 ABCA7 ABCB1 ABCB11 ABCB6 ABCB7 ABCB8 ABCC10 ABCC3 ABCC4 ABCC5 ABCC6 ABCD3 ABCD4 ABCE1 ABCF1 ABCG4 ABCG5 ABHD2 ABHD3 ABI1 ABI2 ABL1 ABLIM1 ABO ACAA2 ACACA ACACB ACAD8 ACADM ACADVL ACAT1 ACBD3 ACER3 ACIN1 ACLY ACOT9 ACOX2 ACP3 ACRV1 ACSL5 ACSL6 ACSS3 ACTA1 ACTA2 ACTC1 ACTG2 ACTL6A ACVR1 ACY1 ADAM10 ADAM19 ADAM8 ADAMTS1 ADAMTS13 ADAMTS15 ADAR ADCY1 ADCY2 ADD2 ADD3 ADIPOR2 ADM ADORA2A ADRA2A ADRB2 AFAP1L2 AFG3L2 AGFG1 AGPAT2 AGRN AHCY AHNAK2 AJAP1 AKAP12 AKAP8 AKR1C2 AKT1 AKT2 ALKBH1 ALMS1 ALPL AMIGO2 AMPD3 ANG ANGEL1 ANK3 ANKRD1 ANXA1 AP3S2 APEX1 APOC1 APOE APP APPBP2 ARF1 ARF6 ARFGEF2 ARHGAP29 ARHGDIB ARL4C ARMCX6 ASIC1 ASIC4 ASS1 ATAD2 ATF1 ATF3 ATM ATP13A3 ATP1B1 ATP6AP1 ATP6V1B1 BBC3 BDKRB2 BHLHE40 BIRC5 BUD31 C1QBP C2 CCNB1 CCND2 CDK1 CDO1 CMTM6 COL1A1 COL3A1 COQ8A CSNK2A1 CXCR1 DPP4 DUSP4 EGF ELK1 ERC1 FLT4 GATA4 GNB2 KRAS MGA PRKAA2 SDHAF3 WBP1L

Column: NIHMS636733-supplement-1.xlsx-Supplementary_Table_7-Unnamed_4
Caption: We searched publically available databases, published reports, and our unpublished sequencing data (**Supplementary Table 1**)
Genes (158): AARS1 ABCA7 ABCB11 ABCB7 ABCB8 ABCB9 ABCC1 ABCC10 ABCC2 ABCC4 ABCC5 ABCD1 ABCE1 ABCF2 ABCF3 ABCG1 ABCG4 ABHD2 ABHD3 ABHD5 ABL2 ABLIM1 ACAA1 ACAD8 ACADL ACADM ACADSB ACIN1 ACO1 ACOT11 ACOT13 ACOT2 ACOX1 ACOX2 ACP1 ACR ACSL3 ACSM3 ACSS1 ACTL6A ACTN1 ACTN2 ACTR10 ACTR1B ACTR6 ACYP1 ACYP2 ADA ADAM10 ADAM15 ADAM19 ADAM2 ADAM8 ADAM9 ADAMDEC1 ADAMTS19 ADAMTS20 ADAMTS3 ADAMTS5 ADAR ADAT3 ADCK2 ADCY3 ADCY6 ADCY7 ADCYAP1 ADD2 ADH5 ADHFE1 ADI1 ADK ADM2 ADNP ADORA2A ADSL AFAP1L1 AFP AGO2 AGPAT3 AHR AHRR AK5 AKAP10 AKAP6 AKR1B10 AKR1C1 AKT3 ALAD ALDH7A1 ALDOC ALKBH2 AMFR AMPD1 AMPD2 ANGPTL4 ANK2 ANKRD10 ANKRD2 ANKRD40 ANXA4 AP1S2 APOD AREG ARF4 ARHGAP25 ARHGAP5 ARHGEF16 ARHGEF40 ARID5B ARL4A ARL4C ARPC1A ATF3 ATF4 ATP2C1 ATP5MG ATP5PB ATP6V0B ATRN AURKC BAD BARD1 BCAT1 BCL3 BCL6 C19orf12 C1orf94 C3 CALD1 CCN2 CCNE2 CCNG1 CCR8 CD24 CDKN2A CENPF CKM COBLL1 COL27A1 CRK CXCL12 DAPK1 DUSP6 DUT EFNA1 ETV6 FGF2 GNAS GNB3 HILPDA HMGN2 KRAS MET MMP2 PTEN PXDC1 RHEB TIGAR

Column: NIHMS636733-supplement-1.xlsx-Supplementary_Table_7-Unnamed_5
Caption: We searched publically available databases, published reports, and our unpublished sequencing data (**Supplementary Table 1**)
Genes (164): ABCB10 ABCB8 ABCC10 ABCC2 ABCC3 ABCC4 ABCC5 ABCC6 ABCC9 ABCD3 ABCE1 ABCF2 ABHD2 ABHD6 ABI3BP ACAD10 ACADL ACADM ACADSB ACAT1 ACBD3 ACE ACOT9 ACOX1 ACOX3 ACP5 ACSL1 ACSL6 ACSM5 ACSS3 ACTG2 ACTL8 ACTN4 ACTR3 ADAM19 ADAM8 ADAMTS1 ADAMTS5 ADAMTS6 ADAMTSL5 ADARB1 ADCK2 ADCY1 ADCY4 ADCYAP1 ADCYAP1R1 ADD1 ADD2 ADD3 ADH4 ADM ADNP ADORA1 ADORA2B ADORA3 ADRA1B ADSL AFF4 AGA AGAP2 AGL AGPAT5 AGR2 AHDC1 AHNAK AHSA1 AK3 AK5 AKAP12 AKAP13 AKAP8L AKR1B10 AKT2 ALCAM ALDH1A1 ALDH1L1 ALDH5A1 ALG13 ALKBH3 AMBN ANG ANGPTL4 ANKRD11 ANKRD49 AP2B1 AP3S1 APC2 APOBEC3B APOE APTX AQP6 ARHGAP26 ARID5B ARMC7 ARNT ART3 ASAH1 ASPH ATF1 ATF5 ATG3 ATP13A3 ATP1B1 ATP2A2 ATP2B4 ATP5F1D ATP6V0C ATP6V1B2 ATP8A2 AURKA AXIN1 BAMBI BAZ1A BIK BMP5 BRAF BUB1B C11orf58 C1QL2 C1orf116 C2 C3AR1 CACTIN CARF CCDC85B CD58 CDC25A CDH16 CDKN1A CEACAM6 CHSY1 CLN6 COX6A2 CTDSP2 CXCL8 CXCR2 DDIT3 DUSP7 EGFR F2RL1 FRS2 GATA6 GLUL GNB1 GNB4 HABP2 HNRNPK HSPD1 ITGB2 JAG1 KIAA1549L KRAS MMP9 MYBL2 N4BP2L1 NKX2-5 NRAS RBM4 RESF1 RPTOR SDHAF3 SUCO THEMIS2 TMEM260

Column: NIHMS636733-supplement-1.xlsx-Supplementary_Table_7-Unnamed_6
Caption: We searched publically available databases, published reports, and our unpublished sequencing data (**Supplementary Table 1**)
Genes (156): ABCC4 ABCD1 ABCD3 ABCE1 ABCF2 ABHD10 ABI3 ACAA1 ACAA2 ACACA ACACB ACADM ACADSB ACAP1 ACAT2 ACOT7 ACOT9 ACOX1 ACP5 ACRV1 ACSL1 ACTC1 ACVR1 ACVR1B ACYP1 ADAM2 ADAM20 ADAM23 ADAM8 ADAM9 ADAMTS5 ADAMTS9 ADAP1 ADCY5 ADCY7 ADCY9 ADD1 ADM ADNP2 ADORA2B ADORA3 AEBP1 AFF1 AFP AGFG1 AGL AGPAT5 AHCY AHSG AIDA AIMP1 AK2 AK4 AKAP12 AKAP4 AKR1C3 AKT2 ALAS1 ALDH18A1 ALDH2 ALDH3B2 ALDH5A1 ALG1L2 ALLC ALPP AMD1 ANGEL2 ANGPTL4 ANK2 ANLN APBB3 APEX1 APLNR APP AQP5 AREG ARF6 ARHGAP23 ARHGAP36 ARHGDIB ARHGEF3 ASAH1 ASPSCR1 ASS1 ATF3 ATF6 ATP1B1 ATP1B3 ATP2B2 ATP5F1A ATP6V1D ATP6V1F ATP9A AURKA BEX1 BGN BHLHE40 BMP2 BOP1 BRD8 BRMS1 C12orf57 C5AR1 C6orf141 CACYBP CALB1 CALM3 CAMSAP2 CARD16 CARS1 CASP7 CAV1 CCNC CCRL2 CD1B CDC25C CDH11 CELF2 CGREF1 CLCN4 CLPB CNPY2 CNTN1 COL18A1 CREB1 CSE1L CTPS1 DLX2 DTYMK EFNA1 ELK1 EPHA3 FAH GNB2 GNB5 GNGT1 GRB2 H2BC12 HES1 HPS5 HRAS IER3 IFI44L KIT KRAS LRP1 LYSET MYC NNT PDE2A PTGS2 PTPN11 RIT2 SETD2 STK11 ZNF384

Column: NIHMS636733-supplement-1.xlsx-Supplementary_Table_7-Unnamed_7
Caption: We searched publically available databases, published reports, and our unpublished sequencing data (**Supplementary Table 1**)
Genes (156): ABCC5 ABCE1 ABCF2 ABCG2 ABHD2 ABT1 ACAA2 ACADM ACADS ACAP3 ACAT1 ACBD3 ACIN1 ACLY ACOT9 ACOX1 ACP3 ACRV1 ACSL1 ACSL4 ACSM3 ADA ADAM10 ADAM12 ADAMTS5 ADAMTSL2 ADAP1 ADARB1 ADCY10 ADCY6 ADCYAP1R1 ADD3 ADRA2B ADSS2 AEBP1 AFF3 AGAP1 AGPS AHCTF1 AHCY AICDA AK2 AK4 AK5 AKAP6 AKR1C3 AKT2 AKT3 ALDH1A1 ALDH4A1 ALDH5A1 ALDH7A1 ALDOC ALG13 ALKBH1 ALLC ALOX12B ALOX5 AMELY AMPD2 ANK3 ANKRD36B ANKRD37 ANP32E ANXA11 ANXA2 ANXA3 APEX2 APOB ARF6 ARHGEF16 ARHGEF5 ARID3A ARL6IP1 ASF1A ASGR2 ASIP ASPA ATF3 ATF4 ATL3 ATMIN ATP5F1A ATP5F1B ATP6V0E2 ATP8B2 ATXN1 BCL2 BMP1 BRAF BRCA1 BSG BYSL C5AR1 CALM2 CAPRIN1 CBS CCL1 CCL2 CCN1 CCND2 CCNE2 CCNG2 CCT4 CD1A CD248 CD3G CD44 CDC42EP3 CDH16 CDK2 CDK4 CEBPA CIB1 CLDN7 CLEC2B COL4A1 CPA4 CREB3 CRTAP CRYGD CUL3 CXCL8 CYP1B1 DEGS1 DHX15 DUSP11 ECT2 EHD1 ENG EPHA5 FAM13A GNB3 GNG10 GRB2 HRAS IER3 INPP1 JMY KIDINS220 LAMA3 MAD2L1 MAP3K8 MAPK1 NR3C1 NREP PALM2AKAP2 PDGFB PTH1R RAF1 RESF1 SDC1 STK11 TMA16 TP53 ZNF574

Column: NIHMS636733-supplement-1.xlsx-Supplementary_Table_7-Unnamed_8
Caption: We searched publically available databases, published reports, and our unpublished sequencing data (**Supplementary Table 1**)
Genes (161): ABCF2 ABHD2 ABHD3 ABI1 ACAD8 ACADS ACADSB ACADVL ACD ACKR3 ACO2 ACSL1 ACSL3 ACSL4 ACSL5 ACSS1 ACTG2 ACTL6A ACTR1A ADAM17 ADAM19 ADAMTS1 ADCY3 ADCY7 ADCY8 ADD2 ADD3 ADRA2A ADRA2C ADSS2 AEBP1 AFF4 AGGF1 AGR2 AGRN AGRP AHCYL1 AIF1 AK3 AKAP17A AKAP7 AKAP9 AKIP1 AKR1B10 ALDH1A2 ALDH1A3 ALDH8A1 ALDOC ALPK2 ALPL ALPP AMBN AMIGO2 AMPH ANGEL2 ANGPTL4 ANKMY2 ANKRD1 ANO1 ANTXR1 ANXA10 ANXA4 AP2S1 APOL6 APTX AQP4 AREG ARF3 ARFGAP1 ARG1 ARHGAP26 ARHGAP35 ARID5B ARPC4 ARPC5 ASMT ASS1 ATF3 ATG10 ATP1A1 ATP2B1 ATP2B4 ATP5F1C ATP5F1D ATP6V1A ATP6V1B1 ATXN1 AVPI1 B4GALT6 BCAP31 BCAR3 BCL2 BIRC2 BLCAP BRD1 BTG1 C1S CA12 CA5A CBR4 CBX1 CCL13 CCND1 CCNG2 CD163 CD55 CD69 CD79A CD86 CD9 CDC34 CDKN1A CDKN2A CDKN2D CEACAM1 CEBPG CENPA CHKA COL4A2 CREB5 CTSA CXADR CYBA CYP24A1 DAPP1 DCP2 DDIT3 DUSP4 DYRK1A EIF2S2 ENPP2 ERBB4 FAM162A FAM217A FGF2 FLRT2 GCKR GNB4 GNG11 HRAS IL4R JAG2 KIDINS220 KRAS KXD1 LDLR LY96 MAPDA MAPK11 MAPK15 MNS1 NEDD4 PAGR1 PALM2AKAP2 PIK3CD PRKACB RAMP3 SOS1 SSPN TGFA TIGAR

Column: NIHMS636733-supplement-1.xlsx-Supplementary_Table_7-Unnamed_9
Caption: We searched publically available databases, published reports, and our unpublished sequencing data (**Supplementary Table 1**)
Genes (158): ABI1 ABO ACAA2 ACADL ACADM ACADSB ACAT1 ACOT13 ACOX3 ACSS2 ACTL6A ACTR5 ACVR1 ACVR2B ACYP1 ADAMTS1 ADCY8 ADCY9 ADH5 ADORA3 ADRA2B AFAP1L2 AFF3 AGPS AHR AHSP AK2 AKAP11 AKR1C1 AKR1C2 AKR7A2 AKT2 AKT3 ALCAM ALDH1A1 ALDH1A2 ALDH3A1 ALDH3B2 ALDH5A1 ALDH7A1 ALDOC ALPI AMBN AMELY AMIGO2 AMOTL2 AMPD2 AMZ1 ANGEL2 ANGPTL1 ANKMY2 ANKRD1 ANKRD34C ANKRD40 ANO1 ANO2 ANPEP ANXA11 ANXA5 AOC2 AP2B1 AP3B1 APBB3 APOB ARF4 ARG2 ARHGAP26 ARHGAP28 ARID3A ARL4C ARPC1B ARPC5L ARPP19 ARPP21 ASS1 ATG10 ATM ATP1B3 ATP5F1A ATP5MC2 ATP5MF ATP5PB ATP6V0E1 ATP6V1G2 ATXN3L AXIN2 BCL2L1 BHLHE40 BIRC5 BMI1 BMP4 BRDT BTN3A2 CADM1 CALU CCL18 CCNB2 CCND1 CCND2 CCNF CD300A CD302 CD59 CD96 CDK16 CDKN1A CDV3 CEBPA CEBPB CENPF CFHR2 CFI CHRNB4 CLEC7A CNN1 COCH COL1A1 COL5A1 CREB3L2 CTNNA1 DAB2 DDIT3 DHCR7 DUSP4 DUSP5 EIF3B EPAS1 EPHA1 FADD FGFR4 GAD1 GADD45B GALNT10 GNB5 GNG12 GRK2 GSTA3 IGF1R KRAS LGALS3BP LPAR2 LSR LURAP1L MAP2K1 MAPK14 NOS2 OAS1 PLK4 PPP5C REG3A RRM2 SACK1A SERPINF2 SKP2 SLCO2A1 TBX1 TCIM VEGFA

Column: NIHMS636733-supplement-1.xlsx-Supplementary_Table_7-Unnamed_10
Caption: We searched publically available databases, published reports, and our unpublished sequencing data (**Supplementary Table 1**)
Genes (163): ABL1 ACADM ACADVL ACAT1 ACE ACOT7 ACSS2 ACTA1 ACTR2 ACVR2A ADA ADAM15 ADAMTS1 ADCY9 ADD3 ADM ADRB1 ADRB2 AIMP1 AK1 AKAP12 AKAP13 AKNA AKR1C3 AKT1 AKTIP ALAS1 ALCAM ALDH4A1 ALDH9A1 ALDOA ALDOC ALG13 ALG1L2 ALK ALKBH6 AMBP AMD1 ANGPTL1 ANGPTL2 ANGPTL4 ANKRD1 ANKRD10 ANKRD13D ANP32E ANXA13 ANXA6 ANXA7 ANXA9 AOC3 AP1B1 APBB2 APOB APOBEC3A APOBEC3G APOL3 AQP5 ARFGEF2 ARHGEF6 ARID3B ARID5B ARL17A ARL3 ARPC2 ASAP1 ASF1B ASGR2 ASPA ASPH ASPN ATF2 ATP12A ATP5PO ATP6V1H ATR B2M B4GALT3 B4GALT5 BAG5 BCKDHA BCL11A BCS1L BET1 BHLHE41 BIRC3 BLNK BMI1 BMP6 BNIP3L BPHL BST2 BTG2 BTN3A3 BUB1 CADM1 CALD1 CAPN6 CC2D1A CCL19 CCND1 CCT3 CD2 CD68 CD9 CDH1 CDK8 CEBPB CHEK2 CHGB CLDN3 CLPX CNTN1 COL18A1 COL6A1 COL6A3 COPS5 CUX2 CXCL12 DBF4 DDX47 DIS3 DTYMK DUSP6 DYNC2H1 EFNA1 EGR1 ELL2 EMP3 EPHB6 ERBB3 F2RL1 FERMT2 FGFBP1 FHOD3 FIRRM GDF15 GNAS GNG10 GNG13 GOT1 GRK2 GSDME HGD IL13RA2 ITGB1 MAFF MAP2K1 MAP2K2 MAPK3 MDM2 NUP98 PDGFA QTGAL RAB40B RHBG SMARCA1 SORD SPAG5 SPHK1 TBX20 TNFAIP2 TWF1 VEGFB

Column: NIHMS636733-supplement-1.xlsx-Supplementary_Table_7-Unnamed_11
Caption: We searched publically available databases, published reports, and our unpublished sequencing data (**Supplementary Table 1**)
Genes (172): ABO ACAA2 ACADS ACAT2 ACHE ACO1 ACP3 ACSL1 ACTN1 ACTR2 ACTR3 ADAM9 ADAT2 ADCY6 ADNP ADPRS AGA AGER AGGF1 AGPAT2 AIPL1 AK2 AKAP12 AKR1B10 AKR1C1 ALAD ALDH1A3 ALDH3B1 ALDH7A1 ALOX12B ALOX5AP ALPP AMFR AMIGO2 AMMECR1 AMN1 AMZ2 ANGPTL4 ANKDD1A ANKLE2 ANKRD12 ANKRD36B ANKRD54 ANO1 ANXA11 ANXA13 ANXA2 ANXA4 APBB2 APBB3 APC APC2 APEX1 APOBEC3G APOC2 APOD APPL1 AQP3 ARAF ARFIP2 ARHGEF18 ARL1 ARL3 ARL4A ARPC5 ARPP19 ARPP21 ART1 ASF1A ASPM ATAT1 ATF1 ATF3 ATG10 ATIC ATM ATP1A2 ATP1B4 ATP2B1 ATP6V1F ATP8A1 ATRX BAG3 BAIAP3 BCHE BCL10 BCL2L2 BDNF BEX4 BMP6 BMPER BNIP3 BRD3 BSPRY BTG3 BUB1B C1QTNF1 C1QTNF3 CA5B CALD1 CCL2 CCNB3 CD24 CD40LG CDC14A CDC42SE1 CDK1 CDK19 CDKN1A CEACAM6 CEBPD CHAC1 CHMP6 CLSTN1 COL1A1 COL6A2 CORO1A COX7A1 CRABP2 CRACDL CREB1 CRYAB CSNK1G2 CTSA CXCL5 DCXR DDOST DEPTOR DERA DGLUCY DNAJC7 DUSP9 EFNB2 EGR2 EIF2AK3 EMP1 EPHX2 EZR FAM8A1 FBXW2 FGB FGF5 GNG11 GNG2 GNS GPI GPM6A GRK2 HIP1 INHBA INTS13 LAD1 MAP2K1 MAP2K2 MAPK1 MAPK7 MME NAV2 OSBPL9 SEMA3B SHTN1 SMYD2 SNRPB2 STARD5 TBX5 TGFA TMEM263 TP53BP2 ULBP2 VEGFC VPS9D1 XPO1

Column: NIHMS636733-supplement-1.xlsx-Supplementary_Table_7-Unnamed_12
Caption: We searched publically available databases, published reports, and our unpublished sequencing data (**Supplementary Table 1**)
Genes (163): ACAD8 ACADM ACADSB ACLY ACO2 ACOX1 ACSL5 ACTN2 ACTR3B ACYP1 ADAM22 ADH4 ADNP2 AFAP1 AGFG1 AGFG2 AGMAT AHCYL2 AKAP12 AKR1B1 AKR1C2 AKR7A2 ALAS2 ALCAM ALDH2 ALDH3A1 ALPL AMBN AMIGO2 ANAPC11 ANGEL2 ANGPTL4 ANK3 ANKRD1 ANKRD29 ANKRD36 ANKRD46 ANO2 ANXA1 AP1B1 AP2S1 APAF1 APBA1 APOB APOH AQR ARAP3 ARG1 ARHGAP24 ARHGAP26 ARHGEF2 ARHGEF5 ARMC9 ARPC4 ARTN ASB13 ASCC1 ASH2L ASIP ASPHD1 ASS1 ATF6 ATF7IP ATL3 ATP13A3 ATP2B1 ATP5PF ATXN7L3B AURKC AUTS2 B2M B3GALT5 BARX2 BBC3 BCL7B BGN BIRC3 BLM BLVRB BMI1 BNIP3L BOP1 BSPRY BTBD3 BTG1 BTG4 CACNA1I CALM1 CAMP CAPG CCDC170 CCL20 CD163L1 CD44 CDC14B CDC42EP2 CDYL CEACAM1 CEP192 CEP76 CFAP206 CFAP69 CHIT1 CKAP4 CLEC7A CNDP2 COASY COQ8A CORO1B CPB2 CTSB CTSS CXCL3 CYB5B DHRS9 DLGAP4 DLGAP5 DMD DPPA3 DUSP5 ECI2 EEF2K EFEMP1 EGR3 EIF2S1 EMC10 ERBB3 FARSA FAXDC2 FGFR4 FOSL2 GADD45G GDF15 GID4 GNG12 GNG3 HLA-DPA1 HLF HMGCS1 HSPA4L INHBB KDR KIAA1549L KRT8 LAMA3 MAP2K2 MAPK1 MAPK3 MEF2A MMP1 MRGBP MYRF NCALD P3H2 PGGHG RAB27A SPARC SPARCL1 STK38 SUGCT TGFB3 WASHC3 WDR20

Column: NIHMS636733-supplement-1.xlsx-Supplementary_Table_7-Unnamed_13
Caption: We searched publically available databases, published reports, and our unpublished sequencing data (**Supplementary Table 1**)
Genes (162): ACADM ACADVL ACAP2 ACOT13 ACOX1 ACOX2 ACTN4 ACTR3B ACY1 ACYP2 ADCY3 ADORA3 ADSL AFAP1 AGPS AHCYL1 AHDC1 AIP AKR1C3 AKR7A2 AKTIP ALAS1 ALDH1A3 ALDH3B1 ALDH4A1 ALDOB AMZ1 ANKFY1 ANKMY2 ANKRD1 ANKRD34C ANKRD36 ANKRD36B ANKRD39 ANPEP ANXA2 ANXA4 ANXA5 ANXA6 APBA3 APLP1 APLP2 APOL3 ARG1 ARHGAP1 ARHGAP24 ARHGEF12 ARHGEF25 ARIH2 ARL4A ARLN ARMCX1 ARNT2 ARRDC4 ASB11 ASF1A ASNS ASTN1 ATP2A2 ATP2B2 ATP5PO ATP6V1B1 ATP6V1B2 ATP6V1C2 ATP6V1G2 ATP8B3 ATXN2 AURKA AZIN1 BAAT BBOX1 BCAM BCL9 BCS1L BMP6 BOC BRCA1 BRD7 BTBD2 BTF3 C11orf24 C19orf73 C2CD2 C5AR2 CA2 CALM2 CAMK1D CAMK2G CBR1 CBX1 CCDC181 CCL2 CCL23 CCNB1 CDH3 CEBPB CEP41 CFAP206 CHMP5 CITED2 CLDN4 CNOT4 COL4A1 COL4A6 COQ9 CPD CPN2 CRISP1 CTH CTSD CYB561 CYP3A4 DDX3X DNAJC6 DOCK4 DPF2 ECHDC2 EIF4E ELAVL4 ELOVL2 EMG1 EMILIN2 EXO5 EXOSC1 EXOSC8 F3 FABP5 FARSB GK GLRX GNG13 GNG4 GORASP2 HILPDA HLA-DPB1 HOXB2 IFI44 IL18 INTS7 KRAS LAMC2 LURAP1L MAF MAPK1 MAPK11 MEF2C MIF MRRF NGF NREP PGGHG PIK3C2G PLD1 PLEKHS1 PRKACA QTGAL RFTN1 RGCC SPARCL1 TBX3 USB1 VEGFA

Column: NIHMS636733-supplement-1.xlsx-Supplementary_Table_7-Unnamed_14
Caption: We searched publically available databases, published reports, and our unpublished sequencing data (**Supplementary Table 1**)
Genes (156): ACAT1 ACOT11 ACOX3 ACSL1 ACTB ACTR1A ACTR5 ADCY7 ADRB2 ADSL AFF2 AGFG1 AHCYL1 AIFM1 AK2 AKAP13 AKR7A2 ALAD ALAS2 ALDH1A3 ALDH3B2 ALDOB ALOX5 ANGPTL4 ANKRD11 ANKRD17 ANKRD36B ANKRD6 ANO1 ANXA4 ANXA5 ANXA7 AP1B1 AP1S2 AP2B1 AP3B1 APC2 AQP6 ARHGAP17 ARHGAP24 ARHGAP4 ARHGEF3 ARIH2 ARMCX3 ARNT ARSA ASCL1 ASPHD1 ATF3 ATP1A2 ATP2A2 ATP5F1A ATP5PB ATP6V1B1 ATP6V1B2 ATP7B ATP8A1 ATR ATXN3L ATXN7 AURKA AURKB AXIN1 B3GALNT1 BAALC BANK1 BDH1 BDKRB1 BEND5 BMP4 BNC1 BRCA2 BSPRY BTG1 BUB1 C11orf16 C11orf71 CAB39L CALM3 CALR CAMLG CANX CBL CCL3 CCNB2 CCNE1 CCSAP CD55 CDH3 CDH4 CEP15 CERS2 CHRM3 CIRBP CLU COL8A1 COPB2 CPNE3 CPSF6 CPVL CRYL1 CSF2 CTBS CTSH CTSL DDIT3 DDR1 DNAJC4 DUSP1 DYNC1H1 DYNC1I1 ECM2 ECT2 EIF2S1 ENO2 ERO1A ETNK2 EXOSC2 FAT1 FKBP5 FOXM1 GNAI1 GNG11 GNG2 GNG5 GRB2 GZMK H1-0 HILPDA HMGN3 HOXD8 HTR1B ID4 IL6ST ITGA5 LRP1B MANEAL MAOA MAPDA MAPK12 MAPK3 MFSD12 MRPS7 MYRF MZB1 NRAS PLAU PPP2CA PRKACB QDPR QSOX1 RRBP1 SAYSD1 TOP6BL TP53TG3 WASHC3

Column: NIHMS636733-supplement-1.xlsx-Supplementary_Table_7-Unnamed_15
Caption: We searched publically available databases, published reports, and our unpublished sequencing data (**Supplementary Table 1**)
Genes (157): ACBD3 ACO2 ACP5 ACTB ACTL6A ACTR1B ACY1 ADCY9 ADRB1 ADSS2 AGL AGPAT3 AGPS AIFM1 AIM2 AKIRIN1 AKNA ALCAM ALDH1A1 ALDH1L1 ALDH7A1 ALDH9A1 ALLC ANK3 ANKRD50 ANP32A ANPEP ANXA1 ANXA3 ANXA4 ANXA5 AP2S1 APBB2 APOB APOD APOL3 ARAP3 ARHGAP26 ARHGAP28 ARHGAP30 ARHGDIB ARMCX5 ARPC1A ASMTL ASPSCR1 ASS1 ATG10 ATP10D ATP5PF ATRN ATXN10 ATXN3L AURKA AURKB AUTS2 AXL AZIN1 B4GALT1 BACE2 BANK1 BASP1 BBS1 BCL11A BCL2A1 BEX4 BMP4 BORCS6 BPGM BRDT BRIP1 BTG2 C11orf24 C1R C3orf62 C5orf22 CACNA1D CALB1 CAMK4 CASP3 CCL5 CCNI CCR8 CCT4 CCT6B CD276 CD47 CDH3 CDK6 CFAP74 CHST3 CKAP4 CLCN5 COL7A1 COPG2 CORO1A CRYZ CSNK2B CST3 CTSA CTSB CTSL CXCL2 CXCL5 CYP27A1 DDIT4 DMAC2L DRICH1 DUSP10 DUSP12 DUX1 ECM2 EIF2S3 EPB41L1 EPHX2 ETV1 ETV6 EXOSC3 FCMR FEN1 FN1 FNTA GADD45A GLUL GNG3 GNG7 GRIK1 HBEGF HSD17B8 HSPA14 HSPA8 HYAL4 ICAM1 INPP4B ITGB5 KAT5 KIF14 KPLCE LDLRAD4 LTK MAB21L4 MAPK13 MKNK1 MST1R MT2A NTRK1 PAFAH1B3 PIK3R1 PLD1 PPP2CB PRKACG RAB27A RUNDC3B SDC4 SOWAHC TMA16 TMEM230 TSBP1

Column: NIHMS636733-supplement-1.xlsx-Supplementary_Table_7-Unnamed_16
Caption: We searched publically available databases, published reports, and our unpublished sequencing data (**Supplementary Table 1**)
Genes (158): ACLY ACOT9 ACTR2 ACTR3B ADAM15 ADH4 ADH5 AGA AHI1 AHSA1 AIMP2 AKAP13 AKR7A2 AKTIP ALDH1A3 ALDH6A1 ALPP AMIGO2 ANKRD27 ANKRD36B ANTXR1 ANXA3 ANXA7 AP1AR AP3B2 APIP APOBEC3B APOBEC3G APOL3 APTX AQP1 AQP3 ARHGAP36 ARHGEF1 ARHGEF11 ARHGEF18 ARHGEF3 ARHGEF38 ARMCX6 ARPC3 ASCL1 ASPH ATF1 ATF3 ATP11B ATP4A ATP6V0B AUTS2 B3GALNT1 BANF1 BCAM BCAS2 BCAT1 BCKDHA BCL11B BCL2L11 BDNF BET1 BEX1 BID BIN3 BLVRB BRD2 BRPF1 BTC C17orf75 C1S C22orf31 C2orf68 C3AR1 C4A C5 CACNA1I CALB1 CANT1 CANX CAPNS1 CAV1 CBARP CCL2 CCL7 CCND2 CCNH CCZ1 CD40LG CD46 CD9 CDK1 CDK19 CDK6 CDYL2 CEBPD CLCN4 CLDN4 CLSTN2 CPA1 CREB1 CRYZ CTNNA1 CTNNAL1 CTSB CTSS CTSZ CYP4F11 DDR1 DENND1B DHTKD1 EIF5 EMP1 ENAH ETFDH ETV4 ETV5 EVA1C EXOSC4 FLNB FYN GCLC GJB2 GNG4 GNG8 GOT2 GPX4 GSN H1-0 H2AZ1 HDC IDH2 IFI16 IFI44L JMJD6 KIAA1549L KLF6 KLHL7 KRAS LGSN LPGAT1 MAPK14 MKNK2 MPC1 NF1 NMRAL1 PFKL PLCG1 PLP1 PPP1R15A PPP2R1A PRKAR1A PRSS22 PXYLP1 SAYSD1 SINHCAF SLC20A1 SLITRK2 SOWAHC THBS2 TLE5 TSKU

Column: NIHMS636733-supplement-1.xlsx-Supplementary_Table_7-Unnamed_17
Caption: We searched publically available databases, published reports, and our unpublished sequencing data (**Supplementary Table 1**)
Genes (153): ACO1 ACP3 ACP6 ACTR3 ADA ADAT2 ADH6 ADRB2 AGFG1 AGPAT3 AIF1 AIMP1 AKAP10 AKAP13 AKR1C4 AKR7A3 ALDH1L2 ALDH9A1 ALPG ANGEL2 ANK3 ANKRD9 ANXA3 ANXA4 APC APCDD1 APOD APOO APOOL APPL1 ARAP3 AREG ARF5 ARF6 ARHGDIB ARHGEF2 ARID4A ARMC6 ARRDC4 ART1 ASPH ASS1 ATIC ATP6AP1 ATP9A ATPAF2 ATXN3L AURKA B3GALT5 BACH1 BAG3 BATF BAX BCAT2 BCLAF1 BCOR BHLHE40 BICD2 BIRC5 BLK BMP7 BMP8B BMPR1A BPGM BTG1 C5 C8B CA1 CACNA1F CALCB CASC3 CASP3 CASS4 CBX3 CCL20 CCL3 CCL8 CCN1 CD55 CDC6 CDH16 CDK19 CDK5R1 CDK7 CDKN3 CDPF1 CDYL2 CEBPB CGN CLU COL1A1 CORO1B CPEB1 CTNNA2 CTNND2 CYP7B1 CYSTM1 CYTH1 DCK DKK1 DNAJB6 DUSP3 DUSP6 ECHS1 ELOVL5 ENG ETNK2 EXOSC5 FABP3 FABP5 FERMT2 FGF2 GABARAPL1 GADD45A GLA GNAI1 GNG5 GNGT1 GPC6 GSPT1 HAS2 HAX1 HIF1A HLTF HNRNPAB HROB HSD17B1 IFI44 KIAA1549L KRAS LBR LGALS1 LIMCH1 MACIR MAP2K1 MAP4K5 MAPK3 MCTP1 MFF MYC NRAS NREP PPP1R3C PPP2R1A PPP2R1B PRKAR1B RAF1 RCHY1 SDR16C5 SPRING1 SYT17 TRIB1 TSBP1

Column: NIHMS636733-supplement-1.xlsx-Supplementary_Table_7-Unnamed_18
Caption: We searched publically available databases, published reports, and our unpublished sequencing data (**Supplementary Table 1**)
Genes (156): ACO2 ACSL1 ACSS2 ACVR1B ADCY7 ADK AFAP1 AIFM1 AIRIM AK4 AKAP9 AKIRIN2 AKR7A2 ALDH6A1 ALG8 AMBN ANAPC10 ANAPC5 ANKMY2 ANP32B AOX1 AP1S2 APOBEC3F APOOL APPL1 AREG ARFGEF2 ARGLU1 ARHGAP18 ARHGAP24 ARHGDIB ARHGEF18 ARL4C ARMC6 ARPC1A ARPC3 ASB13 ATF1 ATF6 ATF7IP2 ATM ATP2A3 AURKB AVL9 B3GALNT1 B3GNT3 BAK1 BAMBI BAZ1A BCAR3 BCAT1 BIN2 BIRC3 BLMH BNIP3 BORA BRAF BRD3 BSND BTK C11orf71 C22orf31 C7 CA5B CACNA1F CALML3 CAV1 CBX3 CCL16 CCNC CCPG1 CCR1 CCR6 CD164 CD24 CD59 CDH11 CDKN1A CEACAM5 CEBPD CFAP69 CFI CGN CHLSN CHST15 CLDN7 CLMB CLTCL1 COL4A1 COQ8A CPNE1 CPVL CRIM1 CTNNBL1 CXCL8 DAPK1 DDX11 DLD DNAJC15 DUSP4 DUSP6 ECD EDRF1 EEF1B2 ENGASE EXOSC6 EXPH5 F7 FGF5 FOS FUCA1 GADD45A GAPDH GINS1 GNAI2 GNG7 GNGT2 GREB1 GTF3A HDAC4 HHIP HNRNPK HROB IARS1 IL10RA IL13RA2 ILRUN KANSL1L KCTD5 KIF25 LGALS3 LHFPL2 LTBP1 MAP2K2 MAPKAPK2 MARCKS MCM2 MEIS2 MKKS NALF2 NGF NTRK1 PGGHG PGM2L1 PPP2R5D PPP4C PRKAR2A PRKCB RAP1A RBIS SEMA4B SKAP2 STMP1 SUCO TNFSF10 TRAPPC14

Column: NIHMS636733-supplement-1.xlsx-Supplementary_Table_7-Unnamed_19
Caption: We searched publically available databases, published reports, and our unpublished sequencing data (**Supplementary Table 1**)
Genes (158): ACOT7 ACSL3 ACTG1 ACVR2B ACYP1 ADCK2 ADD3 ADRB2 AFF1 AGL AGPS AK1 AKAP1 AKR7A2 ALAD ALG9 ALMS1 AMD1 AMHR2 ANAPC5 ANKRD22 ANPEP AP1G1 AP2M1 APOBEC3B APOBEC3G APPBP2 ARHGAP18 ARHGAP36 ARL14 ARL4A ARL4C ARMC1 ARPC1B ARPC5L ARRB1 ARSJ ATF3 ATG3 ATP5PB ATP6AP1 ATP6V0E2 ATP6V1B1 AUNIP B3GALNT1 BACE2 BACH2 BAP1 BBS1 BBS9 BCHE BCL10 BCL2 BDNF BIRC5 BLVRA BMP2 BRIP1 BTG1 BTG3 BTK BUB1 C2CD2L C3AR1 C3orf52 CA4 CA5B CACNA1S CACNG1 CADM4 CALB1 CALML5 CAP2 CCDC3 CCDC86 CCL22 CCL3 CCR10 CD1A CD38 CD48 CD55 CD81 CDC42 CDKN2C CEP15 CETN2 CGREF1 CHGA CHRM3 CKAP5 CLDN9 CLK3 COL4A2 CPLANE1 CRNKL1 CSDE1 CYB561 DAB2 DERL1 DUSP22 DUSP4 DUSP5 DYNC1I1 EBNA1BP2 EDN1 EEF1D ERBB2 EREG EXOSC7 F8 FGF9 FMO4 FN1 GAA GBA1 GBE1 GDF3 GNAI3 GNG8 HAT1 HBZ HIF1A HNRNPU IFT38 IGF1R IGF2BP3 IMPDH2 ITGA2B KANSL1 KRT13 LAPTM5 LASP1 MAML1 MAP3K8 MAP4K4 MAP7 MAPKAPK3 MCF2 MLLT11 MPG MYH4 NCMAP NGFR NTRK3 PIK3R1 PLCB1 PRKAR2B RAB27B RAPGEF1 RBIS RGCC RGL2 RPS6KA1 SH2D3A SLC7A11 SUCO TNS1

Column: NIHMS636733-supplement-1.xlsx-Supplementary_Table_7-Unnamed_20
Caption: We searched publically available databases, published reports, and our unpublished sequencing data (**Supplementary Table 1**)
Genes (158): ACOT9 ACSL4 ACTR3 ACYP1 ADAM10 ADGB ADIPOR2 AFG3L2 AGPS AGXT AKAP1 AKAP13 AKT2 ALAS1 ALDH18A1 ALKBH8 ALOX5 ANKRD10 ANKS6 ANO2 ANP32E APCDD1L APLP2 APOE AQP2 ARFGEF2 ARHGEF26 ARHGEF7 ARL3 ARL4C ARPC2 ARRB1 ASPH ASTN1 ATAD3A ATAD3B ATG2B ATP5ME ATP6V0A1 ATP6V1C2 ATP8B1 ATP9B ATRX BACE1 BAG3 BBC3 BBOX1 BCL11A BCL2L1 BCL3 BEX4 BHLHE40 BLM BLMH BLNK BLTP2 BMP6 BPHL BRWD1 BTBD3 BUB1B C1QTNF6 C1R CA5A CACNA1A CACNB2 CAMK1 CAMK1D CAPN9 CAV2 CBL CCDC121 CCNA2 CCNC CCNF CCR3 CD1A CD200 CD247 CD74 CDC42EP3 CDK6 CDK7 CDR2 CETN3 CFAP69 CFLAR CHGB CHRM2 CHST15 CKS1B CLPB COIL COL5A1 COQ8A CPEB4 CSE1L CTNND2 DBN1 DCBLD2 DNAH5 DUSP4 DUSP6 EEF2 EFR3A EIF5 EMC7 EVPL EXOSC8 FAS FCHO1 FGF2 FXYD6 G0S2 GATA2 GATD3 GCHFR GDI2 GM2A GNAO1 GNGT1 GOLT1B H4C3 HMCES IFNGR2 IGFBP4 ISG20L2 ITGB3 KIF22 KIFBP KRT16 LAMA4 MAPK1 MGARP MLX MMP15 MOAP1 MTUS1 MYO7A NCK2 NET1 NEXN NGF NREP PAK3 PDGFRA PELI1 PLCB2 PLXDC2 PPP1R15A PXDC1 RAB2B RPS6KA2 TGFA TICRR TNFRSF12A TRIM15 YWHAB

Column: NIHMS636733-supplement-1.xlsx-Supplementary_Table_7-Unnamed_21
Caption: We searched publically available databases, published reports, and our unpublished sequencing data (**Supplementary Table 1**)
Genes (155): ACP1 ACSL5 ACYP2 ADA ADAM17 ADGRE1 ADSL AFG3L2 AGL AHSA1 AKNA AKR1B10 AKR1C1 ALDH18A1 ALDH3A2 ALKBH1 ALOX5AP AMOTL1 ANLN ANXA13 ANXA3 AP4S1 APOLD1 APPL1 ARFIP1 ARMC8 ARPP21 ARRB2 ARSD ASAH1 ASB17 ATAT1 ATP11A ATP1A2 ATP2B1 ATP6V0D2 ATRIP ATXN1 ATXN10 AUTS2 B4GALT6 BARX2 BCL11B BCL3 BCR BDKRB1 BFSP2 BID BLCAP BMP2 BNIP3 BOC BPGM BRIX1 BRSK2 BTG2 BTG3 C3orf52 C5 C6orf15 CADPS2 CALB1 CALCB CALML4 CAMK1G CARD19 CARD9 CASC3 CBL CBS CCDC134 CCL20 CCM2L CCNG2 CCPG1 CCR5 CCT2 CD24 CD37 CDH6 CDK5R1 CDKN3 CDPF1 CFTR CHAF1A CHGB CIITA CKS2 CLDN9 COL7A1 COPE COPG2 CREB3L2 CTH CTSC CTTN CXADR CYLC2 DCLK1 DDIT3 DIMT1 DNM1L EDN1 EGF EIF3E ENTPD6 EXOSC9 FBXL5 FGA FGB FGF5 FKBP14 GAMT GCLC GDPD5 GLDC GNA13 GNAT1 GNGT2 GNS GPRC5A HELZ2 IGFBP2 IL17RB ILRUN JAG1 KIF20A KIF4A KRT38 LAMB1 LARS1 LDB1 MAPK3 MOSPD1 MPC2 MPHOSPH6 MT4 MVK NEDD9 NME1 NR4A1 NRAS NUAK1 PCLO PDGFRA PLCB3 PPP2CA PROSER2 PSAT1 PTGER4 RPS6KA3 SEMA3C TMEM45B TOM1 VPS50

Column: NIHMS636733-supplement-1.xlsx-Supplementary_Table_7-Unnamed_22
Caption: We searched publically available databases, published reports, and our unpublished sequencing data (**Supplementary Table 1**)
Genes (152): ACKR3 ACSL1 ACSL6 ADAM10 ADAM19 ADAM22 AGER AGPS AIF1 AIFM1 AKTIP ALAS1 ALDH1B1 ALDH4A1 ALOXE3 ANAPC16 ANKRA2 ANP32B ANXA7 AP3S1 APLP2 APOBEC1 AQP3 ARF4 ARHGAP29 ARRB1 ASB9 ASMTL ASS1 ATF3 ATF5 ATP1B3 ATP2B4 ATP4A ATP5ME ATP6AP2 AURKAIP1 AXIN1 B2M B3GNT3 BAG6 BAZ2B BCL2 BCL6 BDH2 BLNK BMI1 BMP1 BPGM BRDT BSPRY BTF3 BTG1 BTG2 BUB1B C11orf24 C17orf75 C1GALT1 C6 CAB39L CALB2 CALCB CALM1 CAMK1 CAMK2B CAMKV CARD19 CCDC57 CCDC82 CCL25 CCR10 CCR2 CCR7 CCT4 CCT8L2 CD248 CD38 CD46 CDK2AP2 CDSN CEP70 CHAF1B CKB CLDN16 CLDND2 COPB2 COPS7A COX6A1 CP CPEB4 CTSH CYCS DAZL DBP DCPS DEPTOR DIDO1 DKK3 DNAJB5 ECI2 EMP1 ENPP2 EPB42 FAM216A FAM3C FGFR4 FHIT FHL3 FSD1 FYN GALE GCLM GFRA2 GIMAP5 GLRX GNAT2 GNS GUSB HERPUD1 INPPL1 IRS1 KANK1 KIAA1549L KLRD1 KPNA2 KRT4 MAPK1 MB MGARP MKNK1 MRFAP1L1 MSANTD2 MXD4 NAV3 NEDD8 NPTX1 NTRK1 P3H1 PCDH17 PDPK1 PHLDA2 PIGC PIP5K1A PKM PTPRD PTPRN PTPRR RAB31 RETN RPS6KA5 SEMA4F TSPAN1
